Paper: PMC6769016
Gene lists read by software from the paper's tables and supplementary files (Rummagene). Names were converted to human gene symbols, whatever the organism studied; row order is not kept.

Column: 41389_2019_Article_164.nxml--Gene_symbol
Caption: the genome in FaDuCR cells compared with that in FaDu cells (Fig. 2a, Table **1**)  The abnormal expression of a part of the genome in FaDuCR cells compared with that in FaDu cellsKRT4SLPITNFSF10KRT13FOSSNORD91BFOSBSNORD14DEGR3PHLDA1EDIL3CDH13NT5ENRG1FSTKIAA1644FHL1CCND2DUSP4
Genes (17): CCND2 CDH13 DUSP4 EDIL3 EGR3 FHL1 FOS FOSB FST KRT13 KRT4 NRG1 NT5E PHLDA1 SHISAL1 SLPI TNFSF10
